Gene lists read by software from the paper's tables and supplementary files (Rummagene). Names were converted to human gene symbols, whatever the organism studied; row order is not kept.

Genes (8): CYFIP2 DYNC1H1 GRIN1 PRUNE1 SCN2A SIN3A STXBP1 TUBB2A
Column: main.nxml--Gene
Caption: S1. Trio exome analysis detected a de novo mutation (Arg309His) in the DYN1C1HI gene (**Table 1**)  List of significant variants (Pathogenic/Likely Pathogenic) detected in non-Tuberous Sclerosis cohortSCN2ASTXBP1GRIN1SIN3ACYFIP2DYNC1H1TUBB2APRUNE

Paper: PMC7656466
